Paper: PMC13537691
Gene lists read by software from the paper's tables and supplementary files (Rummagene). Names were converted to human gene symbols, whatever the organism studied; row order is not kept.

Column: pcbi.1014018.s006.xlsx-S1_Table-S1_Table_Epigenetic_gene_dependencies_associated_with_melanoma_differentiation_state_in_PLS-DA_VIP_1
Genes (256): CDK9 RBM5 SUDS3 PRKAG1 TLE4 UBE2D1 CENPC POGZ CIT SENP1 TLK2 PSIP1 PADI3 UBE2E1 NEK6 HDGF EXOSC5 NCOA1 SCMH1 WDR5 YAF2 AURKA BRMS1L MORF4L1 PHF20L1 MYBBP1A SKP1 PAGR1 LAS1L DR1 PRDM11 FBRSL1 TAF2 NAP1L4 SNAI2 UBE2D3 VRK1 SMARCA1 CUL1 ALKBH4 MAP3K7 PHF19 SMARCD3 SS18L2 TNP2 PARP1 PRMT8 KANSL2 MRGBP U2AF2 RAG1 SRCAP PRMT2 CDC73 EHMT1 EZH1 RAD54L PELP1 ASH2L RLIM RPS6KA5 SMARCE1 TADA2A JDP2 USP3 MTF2 EP400 SS18L1 TDRD7 PHF13 NFRKB BAZ2A MLLT1 GFI1 SETD3 ATM HMGN3 OIP5 EHMT2 MCRS1 PRMT1 HMGB1 PCGF5 SFSWAP GATAD2A FOXP4 GLYR1 ATF2 BAZ2B TADA1 MLLT10 PHC3 EID2 DNMT1 KDM4D ACTR5 CDK1 SYNCRIP HJURP PKN1 HELLS TAF10 RRP8 NIPBL ASH1L FOXP3 HIRIP3 WDR82 CTBP1 RSRC1 SMARCD2 TFPT TYW5 TDG KAT6A PBRM1 USP46 PRKAB2 TRIM24 MAX UHRF2 NCOA2 ZNF532 BRPF3 CBX8 MBNL3 KEAP1 NASP PHC1 SAP30L WTAP CTR9 KMT2A SUPT3H ANP32A MAGOH PADI2 CBX5 PPP2CA KHDRBS1 EPC2 RNF20 CELF5 INO80 CBLL1 DNTTIP2 METTL21A YY1 NCOR1 WAC SETDB1 PRDM14 MIS18A SMARCAL1 SETD5 ZNF217 PAXIP1 TAF3 ZNF711 HDAC9 SMARCC1 BRD7 NAA60 NSRP1 RCOR3 CUL4B PBK ACTB BABAM1 DNAJC1 HDAC3 ZMYND8 PRPF31 MBD2 JADE2 NTMT1 SIRT7 HMGN2 PADI1 ZBTB33 TRIM28 TRIM27 MBD3 MOV10 CHD2 GTF2I KDM8 ZNF592 PHF14 RNF8 CRB2 KDM6A PRKCB HMGN1 SATB2 PRDM7 SIN3A APOBEC3G SRSF3 SPEN TAF1 EP300 KDM5A CELF2 SMARCA5 GTF3C4 PHF10 PHF1 SAP130 CBX2 METTL4 BRCA2 PRKAG2 DZIP3 APOBEC3H PCGF1 TP53BP1 PRKAA1 UBR2 USP21 PAF1 BRD4 EXOSC7 NPM2 TRIM16 SCML4 SETD1A TLK1 SETMAR BRCA1 MDC1 CHD1L USP7 ZNF687 DND1 APOBEC2 CELF3 PKM TAF12 PCGF6 BANP USP22 CHD6 LRWD1 SRSF6 MSL1 SMYD1 SMARCC2 RNF168 A1CF EPC1 RAI1 KMT2C APOBEC3D TAF6L ALKBH5
